Gene lists read by software from the paper's tables and supplementary files (Rummagene). Names were converted to human gene symbols, whatever the organism studied; row order is not kept.

Genes (384): ABCD1 ABHD12 ABHD5 ACO2 ACOX1 ACTB ACTG1 ADCY1 ADGRV1 AIFM1 AK2 ALMS1 ALX3 ALX4 ANKH ANKRD11 AP1S1 ARSL ASPA ATP1A3 ATP2B2 ATP6V1B1 ATP6V1B2 ATRX B3GNT4 BCAP31 BCL2L2-PABPN1 BCOR BCS1L BDP1 BMP1 BRAF BSND BTD C10orf105 C1orf50 CABP2 CACNA1D CATSPER2 CCDC50 CD151 CD164 CDC14A CDH23 CEACAM16 CHD7 CHM CHSY1 CIB2 CIDEA CISD2 CKMT1B CLCN7 CLCNKA CLCNKB CLIC5 CLPP CLRN1 COCH COL11A1 COL11A2 COL1A1 COL1A2 COL2A1 COL4A3 COL4A4 COL4A5 COL4A6 COL9A1 COL9A2 COLEC10 COLEC11 COQ6 COX6B1 CRTAP CRYM DCDC2 DDX11 DHODH DIABLO DIAPH1 DIAPH3 DLX5 DMP1 DMXL2 DNA2 DNAJC17 DNMT1 DSPP DVL1 ECM1 EDN1 EDN3 EDNRA EDNRB EFTUD2 EHMT1 ELAC2 ELMOD3 ENPP1 ENTPD5 EPS8 EPS8L2 ERAL1 ERCC6 ERCC8 ESPN ESRP1 ESRRB EYA1 EYA4 FAM131C FANCI FAT4 FGF3 FGF9 FGFR1 FGFR2 FGFR3 FKBP10 FKBP14 FLNA FLNB FLVCR2 FOXC1 FOXI1 FREM1 FUCA1 FXN GAB1 GALE GATA3 GDF3 GFER GIPC3 GJB2 GLYAT GMPPA GMPPB GNAI3 GPC3 GRHL2 GRXCR1 GRXCR2 GSDME GSTP1 GSTT1 GSTT4 GUCY2D HARS1 HGF HMX1 HOMER2 HOXA1 HOXB1 HPD HSD17B10 HSD17B4 HSPA1A HSPA1L HSPA2 IARS2 IDS IFITM5 IFNLR1 IL13 ILDR1 IRX5 ITM2B KARS1 KCNE1 KCNQ1 KCNQ4 KITLG KRT9 LAMA3 LARS2 LHX3 LMNA LMX1A LOC102723475 LOXHD1 LRP2 LRP4 LRTOMT MAF MAN2B1 MANBA MARVELD2 MASP1 MCM2 MEOX1 MET MFN2 MGP MITF MPZ MPZL2 MSRB3 MYH14 MYH9 MYO15A MYO1E MYO3A MYO6 MYO7A NARS2 NBPF10 NBPF19 NBPF20 NDRG1 NDUFAF2 NEFL NELL2 NF2 NLRP3 NOP56 NSD1 OFD1 OPA1 OSBPL2 OTOA OTOF OTOG OTOGL P2RX2 P3H1 PABPN1 PAX1 PAX2 PAX3 PCDH15 PCDH9 PDE1C PDSS1 PDSS2 PDZD7 PEX1 PEX10 PEX11B PEX12 PEX14 PEX16 PEX19 PEX2 PEX5 PEX6 PEX7 PGBD3 PHYH PIGL PJVK PLCB4 PLOD3 PLP1 PMP22 PNPLA8 PNPT1 POLD1 POLG POLR1D POU3F4 POU4F3 PPIP5K2 PQBP1 PROK2 PRPS1 PTPN11 PTPRB PTPRQ PTPRR RAB40AL RAF1 RBM48 RDX RECQL4 REST RIPOR2 RNASEH1 RNASET2 ROR1 RPGR RPS6KA3 RRM2B S1PR2 SALL1 SALL4 SCO1 SCO2 SEC23A SEMA3E SERAC1 SERPINB6 SERPINF1 SERPINH1 SETBP1 SFTPC SIX1 SIX5 SLC17A8 SLC19A2 SLC25A4 SLC26A4 SLC26A5 SLC29A3 SLC33A1 SLC44A4 SLC4A11 SLC52A2 SLC52A3 SLC9A1 SLC9B1 SLITRK6 SMAD4 SMARCA4 SMARCB1 SMIM35 SMPX SNX10 SNX22 SOD1 SOD2 SOX10 SOX9 SPARC SPTBN4 SQSTM1 STRC SUCLA2 SUCLG1 SYNE4 TBC1D24 TBCEL-TECTA TBX22 TCIRG1 TCOF1 TECTA TERF2IP THOC1 THRB TIMM8A TJP2 TMC1 TMEM126A TMEM132E TMIE TMPRSS3 TMPRSS4 TNC TNFRSF11A TNFRSF11B TNFSF11 TP63 TPRN TRIOBP TRMU TSHZ1 TSPEAR TUBB4A TWNK TXNL4A TYMP TYR UBR1 UGT1A1 UGT1A10 UGT1A3 UGT1A4 UGT1A5 UGT1A6 UGT1A7 UGT1A8 UGT1A9 UQCC2 USH1C USH2A USP14 UTS2B VHL WBP2 WFS1 WHRN XPNPEP3 YAP1
Column: 41598_2022_26850_MOESM3_ESM.xlsx-RawData-Gene_Symbol
Caption: Supplementary Information 3

Genes (23): BRAF CABP2 CDH23 CHD7 CLCN7 COL2A1 DIAPH3 FAT4 FGF3 FLNB IFNLR1 MAF MANBA OTOG PCDH15 PDZD7 RDX RPGR TRIOBP TRMU UBR1 USH2A WFS1
Column: 41598_2022_26850_MOESM3_ESM.xlsx-SelectedGene-Gene_Symbol
Caption: Supplementary Information 3

Paper: PMC9789122
